Paper: PMC4664757 (part 12 of 13)
Source: Rummagene, which extracts columns of genes from supplementary tables. Genes are given as human symbols even where the study used another organism, and not in the table's order.

Column: mmc3.xlsx-R5-Chinese_Gene
Genes (157): ABCE1, ADGRL3, ADH1A, ADH1B, AGA, ALB, ANAPC4, ANKRD50, AP1AR, ARFIP1, ATP8A1, BMPR1B, CBR4, CCNA2, CD38, CDKL2, CHIC2, CLRN2, CNOT6L, COMMD8, COPS4, CPE, CRMP1, CTNNA1, CXCL13, CYP4V2, DCK, DCTD, DHX15, EDNRA, EIF4E, ELMOD2, ELOVL6, ENPEP, EXOC1, FBXO8, FBXW7, G3BP2, GAB1, GABRA2, GASK1B, GLRB, GNPDA2, GPM6A, GPR78, GRIA2, GRSF1, GRXCR1, GSTCD, GUCY1B1, HADH, HERC3, HHIP, HNRNPD, HNRNPDL, HPGDS, HS3ST1, HSD17B11, IL15, IL21, INTS12, IRF2, JADE1, JAKMIP1, JCHAIN, KIAA0232, KIT, KLF3, LAMTOR3, LAP3, LCORL, LDB2, LIAS, LRAT, LRRTM2, LSM6, LYAR, MAD2L1, MAPK10, MATR3, METAP1, METTL14, MGST2, MMAA, MND1, MSMO1, MSX1, MTHFD2L, MZB1, NAA15, NDNF, NDST3, NFKB1, NOA1, NOAZFP, NSG1, NUDT9, OCIAD2, ODAM, PAIP2, PAQR3, PARM1, PDLIM3, PLA2G12A, PLAC8, POLR2B, PPID, PPP2R2C, PPP3CA, PROM1, PRSS12, RAB28, RAB33B, RBPJ, RCHY1, RELL1, RHOH, RWDD4, SCD5, SCLT1, SETD7, SGMS2, SLAIN2, SLC25A31, SLC7A11, SMAD1, SMARCA5, SPATA4, SRP72, STAP1, STOX2, STX18, SULT1B1, TACR3, TAPT1, TBC1D1, TBC1D19, TIAM1, TLR1, TLR10, TLR2, TLR3, TMEM144, TMEM156, TMEM165, TMEM184C, TMEM33, TRAM1L1, TSPAN5, UBE2D3, UBE2K, UGDH, UGT2A3, USP38, USP46, VEGFC, WDR19

Column: mmc3.xlsx-R5-Indian; mmc3.xlsx-R5-Chinese
Genes (151): ABCE1, ADGRL3, ADH1A, ADH1B, AGA, ALB, ANAPC4, ANKRD50, AP1AR, ARFIP1, ATP8A1, BMPR1B, CBR4, CCNA2, CD38, CDKL2, CHIC2, CLRN2, CNOT6L, COMMD8, COPS4, CPE, CRMP1, CXCL13, CYP4V2, DCK, DCTD, DHX15, EDNRA, EIF4E, ELMOD2, ELOVL6, ENPEP, EXOC1, FBXO8, FBXW7, G3BP2, GAB1, GABRA2, GASK1B, GLRB, GNPDA2, GPM6A, GPR78, GRIA2, GRSF1, GRXCR1, GSTCD, GUCY1B1, HADH, HERC3, HHIP, HNRNPD, HNRNPDL, HPGDS, HS3ST1, HSD17B11, IL15, IL21, INTS12, IRF2, JADE1, JAKMIP1, JCHAIN, KIAA0232, KIT, KLF3, LAMTOR3, LAP3, LCORL, LDB2, LIAS, LRAT, LSM6, LYAR, MAD2L1, MAPK10, METAP1, METTL14, MGST2, MMAA, MND1, MSMO1, MSX1, MTHFD2L, NAA15, NDNF, NDST3, NFKB1, NOA1, NOAZFP, NSG1, NUDT9, OCIAD2, ODAM, PAQR3, PARM1, PDLIM3, PLA2G12A, PLAC8, POLR2B, PPID, PPP2R2C, PPP3CA, PROM1, PRSS12, RAB28, RAB33B, RBPJ, RCHY1, RELL1, RHOH, RWDD4, SCD5, SCLT1, SETD7, SGMS2, SLAIN2, SLC25A31, SLC7A11, SMAD1, SMARCA5, SPATA4, SRP72, STAP1, STOX2, STX18, SULT1B1, TACR3, TAPT1, TBC1D1, TBC1D19, TLR1, TLR10, TLR2, TLR3, TMEM144, TMEM156, TMEM165, TMEM184C, TMEM33, TRAM1L1, TSPAN5, UBE2D3, UBE2K, UGDH, UGT2A3, USP38, USP46, VEGFC, WDR19

Column: mmc3.xlsx-R6-Indian_Gene
Genes (198): ADCY2, ADRB2, AGGF1, ANKH, ANKRA2, ANKRD34B, APBB3, ARB2A, ARL15, ARRDC3, ATP6V0E1, B4GALT7, BRD9, BRIX1, CCDC69, CCNB1, CCNH, CCT5, CDC23, CDC42SE2, CDK7, CDO1, CETN3, CMBL, CNOT6, CNOT8, CPLX2, CSNK1A1, CSNK1G3, CTNNA1, CTXN3, CXCL14, CXXC5, CYFIP2, CYSTM1, DAP, DCP2, DCTN4, DDX4, DDX46, DELE1, DEPDC1B, DRD1, DROSHA, DTWD2, DUSP1, EFNA5, ELOVL7, ENC1, ETF1, EXOC3, FAF2, FAM13B, FAM169A, FAM174A, FAM53C, FAXDC2, FBXL7, FBXW11, FCHO2, FEM1C, FGF1, FGF10, G3BP1, GABRA1, GABRB2, GABRG2, GFM2, GHR, GIN1, GLRA1, GNPDA1, GPX3, GRAMD2B, GRIA1, GZMK, HEXB, HOMER1, HTR1A, IK, IL12B, IL13, IL3, IL6ST, INSYN2B, IRF1, ISOC1, ITGA2, ITK, JAKMIP2, KCNMB1, KCTD16, KIF2A, KLHL3, LCP2, LECT2, LHFPL2, LIX1, LMBRD2, LMNB1, LRRTM2, MACROH2A1, MAP1B, MAT2B, MATR3, MBLAC2, MEF2C, MINAR2, MRPL22, MSX2, MTMR12, MYOZ3, MZB1, NDFIP1, NDST1, NDUFAF2, NREP, NUDT12, OTULIN, OTULINL, OXCT1, P4HA2, PAIP2, PCYOX1L, PDE6A, PDLIM4, PFDN1, PGGT1B, PHAX, PHYKPL, PIK3R1, PLCXD3, PPWD1, PSD2, RAB3C, RARS1, RASGEF1C, RBM22, RBM27, RETREG1, RGMB, RGS7BP, RHOBTB3, RIOK2, RNF14, SAP30L, SAR1B, SEMA5A, SETD9, SFXN1, SHISAL2B, SKP1, SLC12A2, SLC1A3, SLC25A46, SLC30A5, SLC38A9, SLC6A3, SLC6A7, SLU7, SMAD5, SNCB, SNX18, SNX2, SNX24, SPOCK1, SQSTM1, SREK1IP1, SRFBP1, SSBP2, ST8SIA4, TAF9, TCOF1, TENT2, TENT4A, TERT, THG1L, TICAM2, TMED7, TMED9, TMEM174, TRAPPC13, TRIM23, TRIM36, TSPAN17, TTC1, TTC33, UBE2B, UBLCP1, UBTD2, UTP15, VDAC1, WDR55, YIPF5, ZBED3, ZCCHC10, ZMAT2, ZNF622

Column: mmc3.xlsx-R6-Chinese_Gene
Genes (198): ADCY2, ADRB2, AGGF1, ANKH, ANKRA2, ANKRD34B, APBB3, ARB2A, ARL15, ARRDC3, ATP6V0E1, BAP1, BRD9, BRIX1, CCDC69, CCNB1, CCNH, CCT5, CDC23, CDC42SE2, CDK7, CDO1, CETN3, CMBL, CNOT6, CNOT8, CPLX2, CSNK1A1, CSNK1G3, CTXN3, CXCL14, CYFIP2, CYSTM1, DAP, DCP2, DCTN4, DDX4, DDX46, DELE1, DEPDC1B, DRD1, DROSHA, DTWD2, DUSP1, EFNA5, ELOVL7, ENC1, EXOC3, FAF2, FAM13B, FAM169A, FAM174A, FAM53C, FAXDC2, FBXL7, FBXW11, FCHO2, FEM1C, FGF1, FGF10, FUNDC1, G3BP1, GABRA1, GABRB2, GABRG2, GFM2, GHR, GIN1, GK5, GLRA1, GLT8D1, GNPDA1, GPX3, GRAMD2B, GRIA1, GZMK, HEXB, HNRNPC, HOMER1, HTR1A, IK, IL12B, IL13, IL3, IL6ST, INSYN2B, IRF1, ISOC1, ITGA2, ITK, JAKMIP2, KCNMB1, KCTD16, KIF2A, KLHL3, LCP2, LECT2, LHFPL2, LIX1, LMBRD2, LMNB1, MACROH2A1, MAP1B, MAT2B, MBLAC2, MEF2C, MINAR2, MRPL22, MSX2, MTMR12, MYOZ3, NDFIP1, NDST1, NDUFAF2, NREP, NUDT12, OTULIN, OTULINL, OXCT1, P4HA2, PCDHB13, PCYOX1L, PDE6A, PDLIM4, PFDN1, PGGT1B, PHAX, PHF7, PHYKPL, PIK3R1, PLCXD3, PPWD1, PSD2, RAB3C, RARS1, RASGEF1C, RBM22, RBM27, RETREG1, RGMB, RGS7BP, RHOBTB3, RIOK2, RNF14, SAP30L, SAR1B, SEMA5A, SETD9, SFXN1, SHISAL2B, SLC12A2, SLC1A3, SLC25A46, SLC30A5, SLC38A9, SLC6A7, SLU7, SMAD5, SNCB, SNX18, SNX2, SNX24, SPINK13, SPOCK1, SQSTM1, SREK1IP1, SRFBP1, SSBP2, ST8SIA4, TAF9, TCOF1, TENT2, TENT4A, THG1L, TICAM2, TMED7, TMED9, TMEM174, TPT1, TRAPPC13, TRIM23, TRIM36, TRPC1, TSPAN17, TTC1, TTC33, UBE2B, UBLCP1, UBTD2, UTP15, VDAC1, WDR55, WDR82, YIPF5, ZBED3, ZCCHC10, ZMAT2, ZNF622

Column: mmc3.xlsx-R6-Indian; mmc3.xlsx-R6-Chinese
Genes (187): ADCY2, ADRB2, AGGF1, ANKH, ANKRA2, ANKRD34B, APBB3, ARB2A, ARL15, ARRDC3, ATP6V0E1, BRD9, BRIX1, CCDC69, CCNB1, CCNH, CCT5, CDC23, CDC42SE2, CDK7, CDO1, CETN3, CMBL, CNOT6, CNOT8, CPLX2, CSNK1A1, CSNK1G3, CTXN3, CXCL14, CYFIP2, CYSTM1, DAP, DCP2, DCTN4, DDX4, DDX46, DELE1, DEPDC1B, DRD1, DROSHA, DTWD2, DUSP1, EFNA5, ELOVL7, ENC1, EXOC3, FAF2, FAM13B, FAM169A, FAM174A, FAM53C, FAXDC2, FBXL7, FBXW11, FCHO2, FEM1C, FGF1, FGF10, G3BP1, GABRA1, GABRB2, GABRG2, GFM2, GHR, GIN1, GLRA1, GNPDA1, GPX3, GRAMD2B, GRIA1, GZMK, HEXB, HOMER1, HTR1A, IK, IL12B, IL13, IL3, IL6ST, INSYN2B, IRF1, ISOC1, ITGA2, ITK, JAKMIP2, KCNMB1, KCTD16, KIF2A, KLHL3, LCP2, LECT2, LHFPL2, LIX1, LMBRD2, LMNB1, MACROH2A1, MAP1B, MAT2B, MBLAC2, MEF2C, MINAR2, MRPL22, MSX2, MTMR12, MYOZ3, NDFIP1, NDST1, NDUFAF2, NREP, NUDT12, OTULIN, OTULINL, OXCT1, P4HA2, PCYOX1L, PDE6A, PDLIM4, PFDN1, PGGT1B, PHAX, PHYKPL, PIK3R1, PLCXD3, PPWD1, PSD2, RAB3C, RARS1, RASGEF1C, RBM22, RBM27, RETREG1, RGMB, RGS7BP, RHOBTB3, RIOK2, RNF14, SAP30L, SAR1B, SEMA5A, SETD9, SFXN1, SHISAL2B, SLC12A2, SLC1A3, SLC25A46, SLC30A5, SLC38A9, SLC6A7, SLU7, SMAD5, SNCB, SNX18, SNX2, SNX24, SPOCK1, SQSTM1, SREK1IP1, SRFBP1, SSBP2, ST8SIA4, TAF9, TCOF1, TENT2, TENT4A, THG1L, TICAM2, TMED7, TMED9, TMEM174, TRAPPC13, TRIM23, TRIM36, TSPAN17, TTC1, TTC33, UBE2B, UBLCP1, UBTD2, UTP15, VDAC1, WDR55, YIPF5, ZBED3, ZCCHC10, ZMAT2, ZNF622

Column: mmc3.xlsx-R7-Indian_Gene
Genes (250): ABHD2, ABHD4, ADCK1, AHSA1, ALDH1A3, ANP32A, AP1G2, AP3S2, APEX1, AREL1, ARG2, ARHGAP5, ARPP19, ASB7, ATL1, ATP6V1D, BATF, BRMS1L, CA12, CDAN1, CDKN3, CEBPE, CELF6, CGRRF1, CHGA, CHP1, CHRNA7, CIB2, CINP, CIPC, CLPX, CMA1, CNIH1, COCH, COPS2, COX16, COX5A, CPEB1, CPSF2, CTDSPL2, DAAM1, DAD1, DCAF11, DCAF4, DCAF5, DHRS1, DHRS4, DHRS7, DICER1, DIO2, DIS3L, DLST, DNAL1, DPH6, DTD2, DTWD1, EDC3, EDDM3B, EGLN3, EHD4, EIF2B2, EIF2S1, EIF3J, ERH, ERO1A, ESR2, ETFA, EXOC5, FAH, FAM81A, FBLN5, FBXO22, FCF1, FEM1B, FERMT2, FGF7, FNTB, FUT8, GABPB1, GABRB3, GALC, GANC, GARIN2, GLCE, GNG2, GNPNAT1, GOLGA5, GPHN, GPR176, GPR65, GPX2, GREM1, GSKIP, GTF2A1, GTF2A2, HACD3, HAUS2, HECTD1, HEXA, HMG20A, HNRNPC, HYPK, IDH2, IDH3A, IGF1R, INSM2, IREB2, IRF9, ISG20, JKAMP, JPH4, KCNK10, KCNK13, KLHL25, KLHL28, LGALS3, LRRC28, MAP2K1, MAPK1IP1L, MAX, MEF2A, MIA2, MIDEAS, MINAR1, MLH3, MNAT1, MORF4L1, MRPS11, MTHFS, NAA30, NEDD8, NEK9, NEO1, NGDN, NGRN, NIPA2, NOVA1, NPTN, NRDE2, NTRK3, OAZ2, OR4N2, OSGEP, OTX2, PAK6, PAPOLA, PARP2, PAX9, PCNX1, PDE8A, PDIA3, PIAS1, PIP4P1, PLCB2, PLEKHO2, PML, PPIB, PPP2R5E, PRMT5, PSEN1, PSMA3, PSMA4, PSMB5, PSMC1, PSME2, PTGER2, RAB11A, RAB27A, RAB8B, RASL12, RBM23, RDH12, RGMA, RGS6, RHOJ, RMDN3, RNASE4, RNASE6, RPS27L, RSL24D1, SAV1, SCAMP2, SCG3, SCG5, SEC23A, SECISBP2L, SELENOS, SEMA7A, SERPINA3, SERPINA5, SETD3, SIPA1L1, SKIC8, SLC25A21, SLC39A9, SLC7A8, SLCO3A1, SMAD3, SNAP23, SNAPC1, SNRPA1, SNRPN, SNX1, SORD, SOS2, SPG21, SPRED1, SPTSSA, SRP54, STARD5, STXBP6, SUSD6, SV2B, SYNJ2BP, TDP1, TGFB3, THTPA, TIPE3, TMED3, TMEM229B, TMEM87A, TMOD2, TMOD3, TOX4, TPPP2, TRAPPC6B, TRIP4, TSHR, TSPAN3, TTC23, TTC8, UBE3A, UBR7, UNC79, USP3, USP8, VASH1, VIPAS39, VPS18, VPS39, VRK1, VRTN, VTI1B, WDR20, ZBTB25, ZBTB42, ZC3H14, ZFAND6, ZNF592, ZNF609

Column: mmc3.xlsx-R7-Chinese_Gene
Genes (241): ABHD2, ABHD4, ADCK1, AHSA1, ALDH1A3, ANP32A, AP1G2, AP3S2, APEX1, AREL1, ARG2, ARHGAP5, ASB7, ATL1, ATP6V1D, BATF, BRMS1L, CA12, CDAN1, CDKN3, CEBPE, CELF6, CGRRF1, CHGA, CHP1, CHRNA7, CIB2, CINP, CIPC, CLPX, CMA1, CNIH1, COCH, COPS2, CORO1C, COX16, COX5A, CPEB1, CPSF2, CTDSPL2, DAAM1, DAD1, DCAF11, DCAF4, DCAF5, DHRS1, DHRS4, DHRS7, DICER1, DIO2, DIS3L, DLST, DNAL1, DPH6, DTD2, DTWD1, EDC3, EDDM3B, EGLN3, EHD4, EIF2B2, EIF2S1, EIF3J, ERH, ESR2, ETFA, EXOC5, FAH, FAM81A, FBLN5, FBXO22, FCF1, FEM1B, FERMT2, FGF7, FNTB, FUT8, GABPB1, GABRB3, GALC, GANC, GARIN2, GLCE, GNG2, GOLGA5, GPHN, GPR176, GPR65, GPX2, GREM1, GSKIP, GTF2A1, GTF2A2, HACD3, HAUS2, HECTD1, HEXA, HMG20A, HYPK, IDH3A, IGF1R, INSM2, IREB2, IRF9, ISG20, JKAMP, JPH4, KCNK10, KCNK13, KLHL28, LRRC28, MAP2K1, MAPK1IP1L, MAX, MIA2, MIDEAS, MINAR1, MLH3, MNAT1, MORF4L1, MRPS11, MTHFS, NAA30, NEDD8, NEK9, NEO1, NGDN, NGRN, NIPA2, NOVA1, NRDE2, NTRK3, OAZ2, OR4N2, OSGEP, OTX2, PAK6, PAPOLA, PARP2, PAX9, PCNX1, PDE8A, PDIA3, PIAS1, PIP4P1, PLCB2, PLEKHO2, PNP, PPIB, PPP2R5E, PRMT5, PSEN1, PSMA3, PSMA4, PSMB5, PSMC1, PSME2, PTGER2, RAB11A, RAB27A, RAB8B, RASL12, RBM23, RDH12, RGMA, RGS6, RHOJ, RMDN3, RNASE4, RNASE6, RPS27L, RSL24D1, SART3, SAV1, SCAMP2, SCG3, SCG5, SEC23A, SECISBP2L, SELENOS, SEMA7A, SERPINA3, SERPINA5, SETD3, SIPA1L1, SKIC8, SLC25A21, SLC39A9, SLC7A8, SLCO3A1, SMAD3, SNAP23, SNAPC1, SNRPA1, SNRPN, SNX1, SORD, SOS2, SPRED1, SRP54, STARD5, STXBP6, SUSD6, SV2B, SYNJ2BP, TDP1, TGFB3, THTPA, TIPE3, TMED3, TMEM229B, TMEM87A, TMOD2, TMOD3, TOX4, TPPP2, TRAPPC6B, TRIP4, TSHR, TSPAN3, TTC23, TTC8, UBE3A, UBR7, UNC79, USP3, USP8, VASH1, VIPAS39, VPS18, VPS39, VRK1, VRTN, VTI1B, WDR20, ZBTB25, ZBTB42, ZC3H14, ZFAND6, ZNF592, ZNF609

Column: mmc3.xlsx-R7-Indian; mmc3.xlsx-R7-Chinese
Genes (238): ABHD2, ABHD4, ADCK1, AHSA1, ALDH1A3, ANP32A, AP1G2, AP3S2, APEX1, AREL1, ARG2, ARHGAP5, ASB7, ATL1, ATP6V1D, BATF, BRMS1L, CA12, CDAN1, CDKN3, CEBPE, CELF6, CGRRF1, CHGA, CHP1, CHRNA7, CIB2, CINP, CIPC, CLPX, CMA1, CNIH1, COCH, COPS2, COX16, COX5A, CPEB1, CPSF2, CTDSPL2, DAAM1, DAD1, DCAF11, DCAF4, DCAF5, DHRS1, DHRS4, DHRS7, DICER1, DIO2, DIS3L, DLST, DNAL1, DPH6, DTD2, DTWD1, EDC3, EDDM3B, EGLN3, EHD4, EIF2B2, EIF2S1, EIF3J, ERH, ESR2, ETFA, EXOC5, FAH, FAM81A, FBLN5, FBXO22, FCF1, FEM1B, FERMT2, FGF7, FNTB, FUT8, GABPB1, GABRB3, GALC, GANC, GARIN2, GLCE, GNG2, GOLGA5, GPHN, GPR176, GPR65, GPX2, GREM1, GSKIP, GTF2A1, GTF2A2, HACD3, HAUS2, HECTD1, HEXA, HMG20A, HYPK, IDH3A, IGF1R, INSM2, IREB2, IRF9, ISG20, JKAMP, JPH4, KCNK10, KCNK13, KLHL28, LRRC28, MAP2K1, MAPK1IP1L, MAX, MIA2, MIDEAS, MINAR1, MLH3, MNAT1, MORF4L1, MRPS11, MTHFS, NAA30, NEDD8, NEK9, NEO1, NGDN, NGRN, NIPA2, NOVA1, NRDE2, NTRK3, OAZ2, OR4N2, OSGEP, OTX2, PAK6, PAPOLA, PARP2, PAX9, PCNX1, PDE8A, PDIA3, PIAS1, PIP4P1, PLCB2, PLEKHO2, PPIB, PPP2R5E, PRMT5, PSEN1, PSMA3, PSMA4, PSMB5, PSMC1, PSME2, PTGER2, RAB11A, RAB27A, RAB8B, RASL12, RBM23, RDH12, RGMA, RGS6, RHOJ, RMDN3, RNASE4, RNASE6, RPS27L, RSL24D1, SAV1, SCAMP2, SCG3, SCG5, SEC23A, SECISBP2L, SELENOS, SEMA7A, SERPINA3, SERPINA5, SETD3, SIPA1L1, SKIC8, SLC25A21, SLC39A9, SLC7A8, SLCO3A1, SMAD3, SNAP23, SNAPC1, SNRPA1, SNRPN, SNX1, SORD, SOS2, SPRED1, SRP54, STARD5, STXBP6, SUSD6, SV2B, SYNJ2BP, TDP1, TGFB3, THTPA, TIPE3, TMED3, TMEM229B, TMEM87A, TMOD2, TMOD3, TOX4, TPPP2, TRAPPC6B, TRIP4, TSHR, TSPAN3, TTC23, TTC8, UBE3A, UBR7, UNC79, USP3, USP8, VASH1, VIPAS39, VPS18, VPS39, VRK1, VRTN, VTI1B, WDR20, ZBTB25, ZBTB42, ZC3H14, ZFAND6, ZNF592, ZNF609

Column: mmc3.xlsx-R8-Indian_Gene
Genes (140): ADRA1A, AGPAT5, ALKAL1, ANGPT1, ANKRD46, ARFGEF1, ARMC1, ATP6V1C1, AZIN1, BAALC, BMP1, BNIP3L, BPNT2, CA2, CA8, CCAR2, CCDC25, CHMP4C, CIBAR1, CLU, CLVS1, CNOT7, COMMD5, COPS5, COX6C, CSGALNACT1, CTSB, CYP7A1, CYRIB, DCTN6, DEFB1, DERL1, DUSP26, EIF3E, ELOC, ELP3, EMC2, ENTPD4, ENY2, ERLIN2, EXT1, FABP9, FAM110B, FAM91A1, FBXO25, FBXO32, FDFT1, FGF17, FGFR1, FZD3, FZD6, GFUS, GGH, GOLGA7, GPAA1, GTF2E2, HR, HSP90AA1, IDO1, IKBKB, IL7, INTS10, LEPROTL1, LRP12, LRRC69, LY6H, LY96, LYPLA1, MAK16, MCM4, MED30, MRPL13, MRPS28, MTDH, NAT2, NBN, NCALD, NDUFAF6, NTAQ1, OSGIN2, OSR2, OTUD6B, PABPC1, PCMTD1, PDE7A, PEBP4, PHYHIP, PI15, PIP4P2, PIWIL2, PKIA, PLEKHF2, PNOC, POLB, PPP2CB, PTDSS1, RAB2A, RAD21, RALYL, RB1CC1, RDH10, RNF139, SACK1A, SDC2, SDCBP, SDR16C5, SFRP1, SFTPC, SLC20A2, SLC25A32, SNAI2, ST3GAL1, STC1, STK3, STMN2, SYBU, TAF2, TCEA1, TDRP, TM2D2, TNKS, TOX, TP53INP1, TPD52, TRAM1, TRIB1, TRIM35, TRIQK, TUSC3, UBE2V2, UBE2W, UBXN2B, UTP23, VCPIP1, VIRMA, WWP1, YWHAZ, ZHX1, ZNF250, ZNF704

Column: mmc3.xlsx-R8-Chinese_Gene
Genes (140): ADRA1A, AGPAT5, AKIP1, ALKAL1, ANGPT1, ANKRD46, ARFGEF1, ARMC1, ATP6V1C1, AZIN1, BAALC, BMP1, BNIP3L, BPNT2, CA2, CA8, CCAR2, CCDC25, CHMP4C, CIBAR1, CLU, CLVS1, CNOT7, COMMD5, COPS5, COX6C, CSGALNACT1, CTSB, CYP7A1, CYRIB, DCTN6, DEFB1, DERL1, DUSP26, EIF3E, ELOC, ELP3, EMC2, ENTPD4, ENY2, ERLIN2, ERO1A, EXT1, FABP9, FAM110B, FAM91A1, FBXO25, FBXO32, FDFT1, FGF17, FGFR1, FZD3, FZD6, GFUS, GGH, GNPNAT1, GOLGA7, GPAA1, GTF2E2, HR, IDO1, IKBKB, IL7, INTS10, LRP12, LRRC69, LY6H, LY96, LYPLA1, MAK16, MCM4, MED30, MRPL13, MRPS28, MTDH, NAT2, NBN, NCALD, NDUFAF6, NTAQ1, OSGIN2, OSR2, OTUD6B, PABPC1, PCMTD1, PDE7A, PEBP4, PHYHIP, PI15, PIP4P2, PIWIL2, PKIA, PLEKHF2, PNOC, POLB, PTDSS1, RAB2A, RAD21, RALYL, RB1CC1, RDH10, RNF139, SACK1A, SDC2, SDCBP, SDR16C5, SFRP1, SFTPC, SLC20A2, SLC25A32, SNAI2, ST3GAL1, STC1, STK3, STMN2, SWAP70, SYBU, TAF2, TCEA1, TM2D2, TNKS, TOX, TP53INP1, TPD52, TRAM1, TRIB1, TRIM35, TRIQK, TUSC3, UBE2V2, UBE2W, UBXN2B, UTP23, VCPIP1, VIRMA, WWP1, YWHAZ, ZHX1, ZNF250, ZNF704

Column: mmc3.xlsx-R8-Indian; mmc3.xlsx-R8-Chinese
Genes (136): ADRA1A, AGPAT5, ALKAL1, ANGPT1, ANKRD46, ARFGEF1, ARMC1, ATP6V1C1, AZIN1, BAALC, BMP1, BNIP3L, BPNT2, CA2, CA8, CCAR2, CCDC25, CHMP4C, CIBAR1, CLU, CLVS1, CNOT7, COMMD5, COPS5, COX6C, CSGALNACT1, CTSB, CYP7A1, CYRIB, DCTN6, DEFB1, DERL1, DUSP26, EIF3E, ELOC, ELP3, EMC2, ENTPD4, ENY2, ERLIN2, EXT1, FABP9, FAM110B, FAM91A1, FBXO25, FBXO32, FDFT1, FGF17, FGFR1, FZD3, FZD6, GFUS, GGH, GOLGA7, GPAA1, GTF2E2, HR, IDO1, IKBKB, IL7, INTS10, LRP12, LRRC69, LY6H, LY96, LYPLA1, MAK16, MCM4, MED30, MRPL13, MRPS28, MTDH, NAT2, NBN, NCALD, NDUFAF6, NTAQ1, OSGIN2, OSR2, OTUD6B, PABPC1, PCMTD1, PDE7A, PEBP4, PHYHIP, PI15, PIP4P2, PIWIL2, PKIA, PLEKHF2, PNOC, POLB, PTDSS1, RAB2A, RAD21, RALYL, RB1CC1, RDH10, RNF139, SACK1A, SDC2, SDCBP, SDR16C5, SFRP1, SFTPC, SLC20A2, SLC25A32, SNAI2, ST3GAL1, STC1, STK3, STMN2, SYBU, TAF2, TCEA1, TM2D2, TNKS, TOX, TP53INP1, TPD52, TRAM1, TRIB1, TRIM35, TRIQK, TUSC3, UBE2V2, UBE2W, UBXN2B, UTP23, VCPIP1, VIRMA, WWP1, YWHAZ, ZHX1, ZNF250, ZNF704

Column: mmc3.xlsx-R9-Indian_Gene
Genes (142): ABCC2, ACADSB, ACTA2, ACTR1A, ADK, AFAP1L2, AKR1C4, ANXA7, ARHGAP12, ARHGAP19, ARHGAP21, ASCC1, ATAD1, BAG3, BCCIP, BLOC1S2, BMPR1A, BUB3, C1QL3, CACNB2, CACUL1, CALHM2, CAMK2G, CCAR1, CCDC172, CCDC3, CCNY, CCSER2, CDC123, CDK1, CH25H, CISD1, CSGALNACT2, CSTF2T, CUL2, CWF19L1, CYP2C18, DCLRE1C, DDIT4, DDX50, DEK, DNAJC1, DRGX, ECD, EIF4EBP2, EMX2, ERLIN1, EXOSC1, FAM149B1, FAM53B, FAS, FBXW4, FRA10AC1, GAD2, GDI2, GOLGA7B, GPAM, GPR26, GRID1, GSTO2, HACD1, HERC4, HNRNPF, HSPA14, HTRA1, IDE, IFIT2, IKZF5, IL15RA, IL2RA, INSYN2A, KCNIP2, KCNMA1, KIN, LARP4B, LDB1, LGI1, LIPA, LRRC20, LRRTM3, MACROH2A2, MCMBP, MGMT, MINDY3, MRC1, MXI1, NRBF2, NRP1, NT5C2, NUDT5, OGDHL, OPTN, PAOX, PAPSS2, PBLD, PCGF6, PDCD4, PHYH, PIK3AP1, PLPP4, POLL, PPP1R3C, PRDX3, PRKCQ, PTEN, PYROXD2, RAB18, RASSF4, RBM17, REEP3, RGS10, RHOBTB1, RPS24, SEPHS1, SFXN2, SGMS1, SHOC2, SLC25A28, SMNDC1, SRGN, STAMBPL1, STN1, SUFU, THNSL1, TNKS2, TRIM8, TRUB1, TSPAN15, UBE2D1, UBTD1, UROS, USP6NL, VDAC2, VPS26A, VSTM4, WBP1L, WDR11, WDR37, XPNPEP1, ZMYND11, ZNF22, ZNF365

Column: mmc3.xlsx-R9-Chinese_Gene
Genes (142): ABCC2, ACADSB, ACTA2, ACTR1A, ADK, AFAP1L2, AKR1C4, ANXA7, ARHGAP12, ARHGAP19, ARHGAP21, ASCC1, ATAD1, BAG3, BCCIP, BLOC1S2, BMPR1A, BUB3, C1QL3, CACNB2, CACUL1, CALHM2, CAMK2G, CCAR1, CCDC172, CCDC3, CCNY, CCSER2, CDC123, CDK1, CH25H, CISD1, CSGALNACT2, CSTF2T, CUL2, CWF19L1, CYP2C18, DCLRE1C, DDIT4, DDX50, DNAJC1, DRGX, ECD, EIF4EBP2, EMX2, ERLIN1, EXOSC1, FAM149B1, FAM53B, FAS, FBXW4, FRA10AC1, GAD2, GDI2, GOLGA7B, GPAM, GPR26, GRID1, GSTO2, HACD1, HERC4, HNRNPF, HSPA14, HTRA1, IDE, IFIT2, IKZF5, IL15RA, IL2RA, INSYN2A, KCNIP2, KCNMA1, KIN, LARP4B, LDB1, LGI1, LIPA, LRRC20, LRRTM3, LYPLA1, MACROH2A2, MCMBP, MGMT, MINDY3, MRC1, MXI1, NRBF2, NRP1, NT5C2, NUDT5, OGDHL, OPTN, PAOX, PAPSS2, PBLD, PCGF6, PDCD4, PHYH, PIK3AP1, PLPP4, POLL, PPP1R3C, PRDX3, PRKCQ, PTEN, PYROXD2, RAB18, RASSF4, RBM17, REEP3, RGS10, RHOBTB1, RPS24, SEPHS1, SFXN2, SGMS1, SHOC2, SLC25A28, SMNDC1, SRGN, STAMBPL1, STN1, SUFU, THNSL1, TNKS2, TRIM8, TRUB1, TSPAN15, UBE2D1, UROS, USP6NL, VDAC2, VPS26A, VSTM4, WBP1L, WDR11, WDR37, XPNPEP1, YWHAZ, ZMYND11, ZNF22, ZNF365

Column: mmc3.xlsx-R9-Indian; mmc3.xlsx-R9-Chinese
Genes (140): ABCC2, ACADSB, ACTA2, ACTR1A, ADK, AFAP1L2, AKR1C4, ANXA7, ARHGAP12, ARHGAP19, ARHGAP21, ASCC1, ATAD1, BAG3, BCCIP, BLOC1S2, BMPR1A, BUB3, C1QL3, CACNB2, CACUL1, CALHM2, CAMK2G, CCAR1, CCDC172, CCDC3, CCNY, CCSER2, CDC123, CDK1, CH25H, CISD1, CSGALNACT2, CSTF2T, CUL2, CWF19L1, CYP2C18, DCLRE1C, DDIT4, DDX50, DNAJC1, DRGX, ECD, EIF4EBP2, EMX2, ERLIN1, EXOSC1, FAM149B1, FAM53B, FAS, FBXW4, FRA10AC1, GAD2, GDI2, GOLGA7B, GPAM, GPR26, GRID1, GSTO2, HACD1, HERC4, HNRNPF, HSPA14, HTRA1, IDE, IFIT2, IKZF5, IL15RA, IL2RA, INSYN2A, KCNIP2, KCNMA1, KIN, LARP4B, LDB1, LGI1, LIPA, LRRC20, LRRTM3, MACROH2A2, MCMBP, MGMT, MINDY3, MRC1, MXI1, NRBF2, NRP1, NT5C2, NUDT5, OGDHL, OPTN, PAOX, PAPSS2, PBLD, PCGF6, PDCD4, PHYH, PIK3AP1, PLPP4, POLL, PPP1R3C, PRDX3, PRKCQ, PTEN, PYROXD2, RAB18, RASSF4, RBM17, REEP3, RGS10, RHOBTB1, RPS24, SEPHS1, SFXN2, SGMS1, SHOC2, SLC25A28, SMNDC1, SRGN, STAMBPL1, STN1, SUFU, THNSL1, TNKS2, TRIM8, TRUB1, TSPAN15, UBE2D1, UROS, USP6NL, VDAC2, VPS26A, VSTM4, WBP1L, WDR11, WDR37, XPNPEP1, ZMYND11, ZNF22, ZNF365

Column: mmc3.xlsx-R10-Indian_Gene
Genes (191): ABHD12, ACO2, ACOT8, ACSS2, ADIG, ADNP, APMAP, APOBEC3B, APOBEC3G, APOBEC3H, ARFGAP1, ARFGAP3, ATXN10, BCAS4, BCL2L1, BLCAP, BPIFB3, BPIFB4, CBX7, CD40, CENPM, CERK, COMT, CPNE1, CPT1B, CRKL, CRYBB2, CRYBB3, CSE1L, CSNK1E, CSNK2A1, CST11, CST3, CTNNBL1, CTSA, CYB5R3, CYTH4, DEFB116, DEFB121, DESI1, DGCR6, DGCR8, DLGAP4, DNAL4, DOK5, DRG1, DSTN, DTD1, DUSP18, EDEM2, EIF2S2, EIF3D, ELFN2, ELMO2, EP300, EPPIN, ESS2, EWSR1, FBXO7, FKBP1A, FOXS1, GDAP1L1, GID8, GNAZ, GNB1L, GNRH2, GRAP2, GTPBP1, GUCD1, HDHD5, HIRA, HM13, HSCB, IDH3B, IFT52, ISX, KCNB1, KCNS1, KIF3B, KLHL22, LAMP5, LARGE1, LGALS1, MANBAL, MAPRE1, MATN4, MAVS, MCAT, MCHR1, MCM8, MIEF1, MKKS, MLC1, MORC2, MPST, NANP, NCOA5, NF2, NRSN2, NSFL1C, NUP50, PABPC1L, PAK5, PCMTD2, PCNA, PCSK2, PDRG1, PEDS1, PFDN4, PI3, PITPNB, PIWIL3, PKIG, PLCB1, POLDIP3, POLR2F, POLR3F, PPARA, PTPN1, PYGB, RAB22A, RALGAPA2, RBFOX2, RBM12, RBM38, RGS19, RHBDD3, RIMS4, RPRD1B, RRP7A, RTF2, RTL6, SAMM50, SDC4, SERINC3, SERPIND1, SF3A1, SLC23A1, SLC25A17, SLC52A3, SNAP25, SNRPB, SNRPD3, SNX5, SPATA2, SPECC1L, SRC, STAU1, STK4, STX16, SYN3, SYNDIG1, SYNGR1, SYS1, TAB1, TEF, TFIP11, TGIF2, TIMP3, TM9SF4, TMEM184B, TMEM74B, TMX4, TNNC2, TOB2, TOM1, TOMM22, TOP1, TP53INP2, TP53TG5, TRMT6, TSPO, TST, TXNRD2, UBE2L3, UBE2V1, UCKL1, UFD1, VAPB, VPS16, VSTM2L, WFDC11, XBP1, YTHDF1, YWHAB, YWHAH, ZBED4, ZDHHC8, ZFP64, ZHX3, ZMAT5

Column: mmc3.xlsx-R10-Chinese_Gene
Genes (186): ABHD12, ACO2, ACOT8, ACSS2, ADIG, ADNP, APMAP, APOBEC3A, APOBEC3H, ARFGAP1, ARFGAP3, ATXN10, BCAS4, BCL2L1, BLCAP, BPIFB3, BPIFB4, CBX7, CCDC134, CD40, CENPM, CERK, COMT, CPNE1, CPT1B, CPXM1, CRKL, CRYBB2, CRYBB3, CSE1L, CSNK1E, CSNK2A1, CST11, CTNNBL1, CTSA, CYB5R3, CYTH4, DEFB116, DEFB121, DESI1, DGCR6, DGCR8, DLGAP4, DNAL4, DOK5, DRG1, DUSP18, EDEM2, EIF2S2, EIF3D, ELFN2, ELMO2, EP300, EPPIN, ESS2, EWSR1, FBXO7, FKBP1A, FOXS1, GDAP1L1, GID8, GNAZ, GNB1L, GNRH2, GRAP2, GTPBP1, GUCD1, HDHD5, HIRA, HM13, HSCB, IDH3B, IFT52, ISX, KCNB1, KCNS1, KIF3B, KLHL22, LAMP5, LARGE1, LGALS1, MANBAL, MAPRE1, MATN4, MAVS, MCAT, MCHR1, MCM8, MIEF1, MKKS, MLC1, MORC2, MPST, NANP, NCOA5, NF2, NRSN2, NSFL1C, NUP50, PABPC1L, PAK5, PCMTD2, PCNA, PCSK2, PDRG1, PEDS1, PFDN4, PI3, PITPNB, PIWIL3, PKIG, PLCB1, POLR2F, POLR3F, PPARA, PTPN1, PYGB, RAB22A, RALGAPA2, RBFOX2, RBM12, RBM38, RGS19, RHBDD3, RIMS4, RPRD1B, RRP7A, RTF2, RTL6, SAMM50, SDC4, SERINC3, SERPIND1, SF3A1, SLC23A1, SLC25A17, SLC52A3, SNAP25, SNRPB, SNRPD3, SNX5, SPATA2, SPECC1L, SRC, STAU1, STK4, STX16, SYN3, SYNDIG1, SYNGR1, SYS1, TAB1, TEF, TFIP11, TGIF2, TIMP3, TM9SF4, TMEM184B, TMEM74B, TMX4, TNNC2, TOB2, TOM1, TOMM22, TOP1, TP53INP2, TP53TG5, TRMT6, TSPO, TST, TXNRD2, UBE2L3, UBE2V1, UCKL1, UFD1, VAPB, VPS16, VSTM2L, WFDC11, XBP1, YTHDF1, YWHAB, ZBED4, ZFP64, ZHX3, ZMAT5

Column: mmc3.xlsx-R10-Indian; mmc3.xlsx-R10-Chinese
Genes (183): ABHD12, ACO2, ACOT8, ACSS2, ADIG, ADNP, APMAP, APOBEC3H, ARFGAP1, ARFGAP3, ATXN10, BCAS4, BCL2L1, BLCAP, BPIFB3, BPIFB4, CBX7, CD40, CENPM, CERK, COMT, CPNE1, CPT1B, CRKL, CRYBB2, CRYBB3, CSE1L, CSNK1E, CSNK2A1, CST11, CTNNBL1, CTSA, CYB5R3, CYTH4, DEFB116, DEFB121, DESI1, DGCR6, DGCR8, DLGAP4, DNAL4, DOK5, DRG1, DUSP18, EDEM2, EIF2S2, EIF3D, ELFN2, ELMO2, EP300, EPPIN, ESS2, EWSR1, FBXO7, FKBP1A, FOXS1, GDAP1L1, GID8, GNAZ, GNB1L, GNRH2, GRAP2, GTPBP1, GUCD1, HDHD5, HIRA, HM13, HSCB, IDH3B, IFT52, ISX, KCNB1, KCNS1, KIF3B, KLHL22, LAMP5, LARGE1, LGALS1, MANBAL, MAPRE1, MATN4, MAVS, MCAT, MCHR1, MCM8, MIEF1, MKKS, MLC1, MORC2, MPST, NANP, NCOA5, NF2, NRSN2, NSFL1C, NUP50, PABPC1L, PAK5, PCMTD2, PCNA, PCSK2, PDRG1, PEDS1, PFDN4, PI3, PITPNB, PIWIL3, PKIG, PLCB1, POLR2F, POLR3F, PPARA, PTPN1, PYGB, RAB22A, RALGAPA2, RBFOX2, RBM12, RBM38, RGS19, RHBDD3, RIMS4, RPRD1B, RRP7A, RTF2, RTL6, SAMM50, SDC4, SERINC3, SERPIND1, SF3A1, SLC23A1, SLC25A17, SLC52A3, SNAP25, SNRPB, SNRPD3, SNX5, SPATA2, SPECC1L, SRC, STAU1, STK4, STX16, SYN3, SYNDIG1, SYNGR1, SYS1, TAB1, TEF, TFIP11, TGIF2, TIMP3, TM9SF4, TMEM184B, TMEM74B, TMX4, TNNC2, TOB2, TOM1, TOMM22, TOP1, TP53INP2, TP53TG5, TRMT6, TSPO, TST, TXNRD2, UBE2L3, UBE2V1, UCKL1, UFD1, VAPB, VPS16, VSTM2L, WFDC11, XBP1, YTHDF1, YWHAB, ZBED4, ZFP64, ZHX3, ZMAT5

Column: mmc3.xlsx-R11-Indian_Gene
Genes (216): ABCB9, ACADS, ACVR1B, ADAMTS20, ADIPOR2, AGAP2, AQP2, ASB8, ASIC1, ATF1, ATP5F1B, BORCS5, BRAP, CACNB3, CAND1, CBX5, CCDC174, CCDC92, CCT2, CD63, CD9, CDK17, CDK4, CHST11, CLEC12B, CLEC1A, CLEC2B, CLEC6A, CLEC9A, CLSTN3, CMAS, CNOT2, CNTN1, COPS7A, CORO1C, COX14, CRADD, CREBL2, CRY1, CTDSP2, CYP27B1, DDX23, DRAM1, DRC2, DUSP6, DYRK2, EIF4B, ELK3, EMG1, ENO2, EPS8, EPYC, ESYT1, ETFBKMT, ETFRF1, ETV6, FAM222A, FAR2, FBXL14, FGFR1OP2, GABARAPL1, GALNT4, GAPDH, GARIN6, GIT2, GLIPR1, GLT8D2, GXYLT1, HCAR1, HCFC2, HEBP1, HNRNPA1, HSD17B6, HSP90B1, HSPB8, IGF1, IPO8, IRAK4, KCTD10, KLRC2, KLRC3, KLRD1, KLRF1, KLRK1, KRAS, KRR1, KRT7, KRT8, LACRT, LDHB, LEMD3, LMO3, LPCAT3, LRP6, LSM3, LTBR, LUM, MAGOHB, MANSC1, MAP3K12, MAPKAPK5, MDM2, MED13L, MED21, METAP2, MLF2, MRPS35, MSRB3, MYL6, MYL6B, NDUFA12, NECAP1, NELL2, NFE2, NFYB, NTN4, NUDT4, NUP107, OAS1, OLR1, OR6C4, OSBPL8, PARP11, PCED1B, PDE1B, PHC1, PIP4K2C, PIWIL1, PLXNC1, POC1B, POLR3B, PPFIA2, PPFIBP1, PPP1CC, PPP1R12A, PPP1R1A, PPTC7, PRDM4, PRKAB1, PRKAG1, PRR13, PTGES3, PTHLH, PTPN11, PTPRQ, RAB35, RACGAP1, RAP1B, RASSF8, RBMS2, RDH16, RERG, RFC5, RFLNA, RFX4, RIMKLB, RNF10, RNF34, RNF41, RPAP3, RPLP0, RPN1, RUVBL1, SART3, SCYL2, SEC61A1, SLC11A2, SLC25A3, SLC35E3, SLC38A1, SLC38A2, SLC4A8, SLC6A6, SLCO1A2, SLCO1B3, SMUG1, SP1, SPPL3, SPRYD4, SSPN, STAC3, STAT6, STK38L, STYK1, SVOP, TBK1, TCP11L2, TESC, TESPA1, TFCP2, THAP2, TMBIM6, TMCC1, TMEM106C, TMEM117, TMPO, TPH2, TPRA1, TRAFD1, TSPAN11, UBE2N, UNC119B, USP15, USP30, USP5, VAMP1, VEZT, VPS33A, VWF, WBP11, WIF1, XPOT, YAF2, ZCRB1, ZDHHC17, ZNF664

Column: mmc3.xlsx-R11-Chinese_Gene
Genes (211): ABCB9, ACADS, ADAMTS20, ADIPOR2, AGAP2, AQP2, ASB8, ASIC1, ATF1, ATP5F1B, BORCS5, BRAP, CACNB3, CAND1, CBX5, CCDC174, CCDC92, CCT2, CD63, CD9, CDK17, CDK4, CHST11, CLEC12B, CLEC1A, CLEC2B, CLEC6A, CLEC9A, CLSTN3, CMAS, CNOT2, CNTN1, COPS7A, COX14, CRADD, CREBL2, CRY1, CTDSP2, CYP27B1, DDX23, DRAM1, DRC2, DUSP6, DYRK2, EIF4B, ELK3, EMG1, ENO2, EPS8, EPYC, ESYT1, ETFBKMT, ETFRF1, ETV6, FAM222A, FAR2, FBXL14, FGFR1OP2, GABARAPL1, GALNT4, GAPDH, GARIN6, GIT2, GLIPR1, GLT8D2, GXYLT1, HCAR1, HCFC2, HEBP1, HNRNPA1, HSD17B6, HSP90B1, HSPB8, IGF1, IPO8, IRAK4, KCTD10, KLRC2, KLRC3, KLRD1, KLRF1, KLRK1, KRAS, KRR1, KRT7, LACRT, LDHB, LEMD3, LMO3, LPCAT3, LRP6, LSM3, LTBR, LUM, MAGOHB, MANSC1, MAP3K12, MAPKAPK5, MDM2, MED13L, MED21, METAP2, MLF2, MRPS35, MSRB3, MYL6, MYL6B, NDUFA12, NECAP1, NELL2, NFE2, NFYB, NTN4, NUDT4, NUP107, OAS1, OLR1, OR6C4, OSBPL8, PARP11, PCED1B, PDE1B, PHC1, PIP4K2C, PIWIL1, PLXNC1, POC1B, POLR3B, PPFIA2, PPFIBP1, PPP1CC, PPP1R12A, PPP1R1A, PPTC7, PRDM4, PRKAB1, PRKAG1, PRR13, PTGES3, PTHLH, PTPN11, PTPRQ, RAB35, RACGAP1, RAP1B, RASSF8, RBMS2, RDH16, RERG, RFC5, RFLNA, RFX4, RIMKLB, RNF10, RNF34, RNF41, RPAP3, RPLP0, RPN1, RUVBL1, SCYL2, SEC61A1, SLC11A2, SLC25A3, SLC2A3, SLC35E3, SLC38A1, SLC38A2, SLC4A8, SLC6A6, SLCO1A2, SLCO1B3, SMUG1, SP1, SPPL3, SPRYD4, SSPN, STAC3, STAT6, STK38L, STYK1, SVOP, TBK1, TCP11L2, TESC, TESPA1, TFCP2, THAP2, TMBIM6, TMCC1, TMEM106C, TMEM117, TMPO, TPH2, TRAFD1, TSPAN11, UNC119B, USP15, USP30, USP5, VAMP1, VEZT, VPS33A, VWF, WBP11, WIF1, XPOT, YAF2, ZCRB1, ZDHHC17, ZNF664

Column: mmc3.xlsx-R11-Indian; mmc3.xlsx-R11-Chinese
Genes (210): ABCB9, ACADS, ADAMTS20, ADIPOR2, AGAP2, AQP2, ASB8, ASIC1, ATF1, ATP5F1B, BORCS5, BRAP, CACNB3, CAND1, CBX5, CCDC174, CCDC92, CCT2, CD63, CD9, CDK17, CDK4, CHST11, CLEC12B, CLEC1A, CLEC2B, CLEC6A, CLEC9A, CLSTN3, CMAS, CNOT2, CNTN1, COPS7A, COX14, CRADD, CREBL2, CRY1, CTDSP2, CYP27B1, DDX23, DRAM1, DRC2, DUSP6, DYRK2, EIF4B, ELK3, EMG1, ENO2, EPS8, EPYC, ESYT1, ETFBKMT, ETFRF1, ETV6, FAM222A, FAR2, FBXL14, FGFR1OP2, GABARAPL1, GALNT4, GAPDH, GARIN6, GIT2, GLIPR1, GLT8D2, GXYLT1, HCAR1, HCFC2, HEBP1, HNRNPA1, HSD17B6, HSP90B1, HSPB8, IGF1, IPO8, IRAK4, KCTD10, KLRC2, KLRC3, KLRD1, KLRF1, KLRK1, KRAS, KRR1, KRT7, LACRT, LDHB, LEMD3, LMO3, LPCAT3, LRP6, LSM3, LTBR, LUM, MAGOHB, MANSC1, MAP3K12, MAPKAPK5, MDM2, MED13L, MED21, METAP2, MLF2, MRPS35, MSRB3, MYL6, MYL6B, NDUFA12, NECAP1, NELL2, NFE2, NFYB, NTN4, NUDT4, NUP107, OAS1, OLR1, OR6C4, OSBPL8, PARP11, PCED1B, PDE1B, PHC1, PIP4K2C, PIWIL1, PLXNC1, POC1B, POLR3B, PPFIA2, PPFIBP1, PPP1CC, PPP1R12A, PPP1R1A, PPTC7, PRDM4, PRKAB1, PRKAG1, PRR13, PTGES3, PTHLH, PTPN11, PTPRQ, RAB35, RACGAP1, RAP1B, RASSF8, RBMS2, RDH16, RERG, RFC5, RFLNA, RFX4, RIMKLB, RNF10, RNF34, RNF41, RPAP3, RPLP0, RPN1, RUVBL1, SCYL2, SEC61A1, SLC11A2, SLC25A3, SLC35E3, SLC38A1, SLC38A2, SLC4A8, SLC6A6, SLCO1A2, SLCO1B3, SMUG1, SP1, SPPL3, SPRYD4, SSPN, STAC3, STAT6, STK38L, STYK1, SVOP, TBK1, TCP11L2, TESC, TESPA1, TFCP2, THAP2, TMBIM6, TMCC1, TMEM106C, TMEM117, TMPO, TPH2, TRAFD1, TSPAN11, UNC119B, USP15, USP30, USP5, VAMP1, VEZT, VPS33A, VWF, WBP11, WIF1, XPOT, YAF2, ZCRB1, ZDHHC17, ZNF664
